Paper: PMC5297889
Gene lists read by software from the paper's tables and supplementary files (Rummagene). Names were converted to human gene symbols, whatever the organism studied; row order is not kept.

Column: v1.xml-Table_1-Unnamed_15
Genes (11): NT5C2, AS3MT, RNF5, TRAPPC3, BCL2, NFKBIL1, NOTCH4, CNNM2, NEB, BORCS7, MRTFA

Column: v1.xml-Table_2-Unnamed_11
Genes (24): POM121L2, NFKBIL1, CNTNAP2, NKAIN2, TCF4, BAG6, DHCR7, HSPA14, FEZ1, CDH23, ARHGAP31, NEBL, ZSWIM6, TSBP1, SFXN2, PRRC2A, WBP1L, CFAP53, FBXO11, TPM3, NOTCH4, HLA-DQB1, SUV39H2, PALLD
